Gene lists read by software from the paper's tables and supplementary files (Rummagene). Names were converted to human gene symbols, whatever the organism studied; row order is not kept.

Genes (12): ACTA2 FOXA2 GATA4 KLF4 NANOG PAX6 PGK1 POU5F1 SOX1 SOX2 TBXT UBE3B
Column: main.nxml-Table_3-Unnamed_1

Paper: PMC10983824
